Paper: PMC13755328 (part 3 of 3)
Gene lists read by software from the paper's tables and supplementary files (Rummagene). Names were converted to human gene symbols, whatever the organism studied; row order is not kept.

Column: Table5.xlsx-Overlapped_targets_Disease_AMB-Unnamed_1
Genes (102): MMP2, GPR35, CA4, DHODH, MMP12, LDHA, CA14, MMP9, VEGFA, RXRG, SIRT2, RELA, PLA2G1B, EDN1, S1PR2, PDE4D, ABCG2, CES2, ITGA4, VCAM1, MAPK10, MME, KIF11, PTPN22, MMP3, RAC1, PTPRF, CASP9, PPARG, PTPN1, MAPK8, PTPN2, EGFR, CDC25B, ALOX15, MAPK14, IDO1, PIM1, FOLH1, MMP1, TAS1R1, MCL1, GPBAR1, AHR, NOS3, CYP2C19, HDAC4, BAX, OPRK1, ADAMTS4, MMP8, SORT1, PTGS2, CXCR2, PPARA, CTSG, MDM2, ACHE, CA2, ADAMTS5, CYP1A2, HSD11B1, KDM6B, ALPL, ADORA2A, ABCC1, RORA, ALOX5, NGFR, TNF, ICAM1, BCL2, TP53, IL1B, NR1H4, FGFR1, BCL2A1, NFKB1, CDC25A, CTSL, HCAR2, AURKA, MMP13, DUSP3, RIPK2, MMP7, CASP3, CA1, HNF4A, CASR, GALR3, IL6, RPS6KB1, FFAR1, EDNRB, PIN1, ACE, PPARD, CASP1, PPIA, PTPRC, CYP2C9
